Paper: PMC5234085
Gene lists read by software from the paper's tables and supplementary files (Rummagene). Names were converted to human gene symbols, whatever the organism studied; row order is not kept.

Column: v1.xml-Table_2-Gene
Genes (5): BRCA2, CDKN2A, ATM, BRCA1, PALB2
